Paper: PMC12411628
Gene lists read by software from the paper's tables and supplementary files (Rummagene). Names were converted to human gene symbols, whatever the organism studied; row order is not kept.

Column: 12276_2025_1520_MOESM2_ESM.xlsx-Supplementary_Table_1-Unnamed_3
Genes (63): ACTN4, ACTR2, ACTR3C, ARPC1A, ARPC1B, ARPC5, ATIC, CFL2, CORO1C, CSE1L, CTTN, DHX9, EEF1A1, EEF2, EFHD1, EIF2S1, EIF3D, EIF3E, EIF4A1, EIF5B, ELAVL1, FLNB, HNRNPA1, HNRNPA2B1, HNRNPA3, HNRNPH1, HNRNPK, HNRNPL, HNRNPM, HSPA4, IPO5, IQGAP1, KRAS, MACF1, MARS1, MPRIP, MYO6, NEFM, NES, NGEF, PPP2R1A, PRDX1, PTBP1, RPL18A, RPL27A, RPL3, RPL30, RPL7A, RPS19, RPS27A, RPS8, SPECC1L, SRSF1, STIP1, SYNCRIP, TUBB, VCP, VDAC1, VIM, XPO1, XRCC6, YBX3, YWHAQ

Column: 12276_2025_1520_MOESM2_ESM.xlsx-Supplementary_Table_2-Unnamed_2
Genes (30): CASD1, CRYZ, DDX1, DRP2, EZR, GAPDH, HNRNPH1, HSP90AA1, HSP90AB1, HSPA1A, HSPA1L, HSPA2, HSPA5, HSPA8, ILF2, MDH2, NCAM2, NUDC, PARG, PRSS3, PTGR1, RFWD3, SCFD1, TCEA1, USP36, YWHAB, YWHAG, YWHAH, YWHAQ, YWHAZ
